Gene lists read by software from the paper's tables and supplementary files (Rummagene). Names were converted to human gene symbols, whatever the organism studied; row order is not kept.

Genes (786): AAK1, ABCB8, ABHD16A, ABI2, ACACA, ACIN1, ACSM2A, ACSS2, ACTN4, ACVR1, ADCY3, ADGRE2, AFAP1L1, AGBL5, AGRN, AHNAK, AHRR, AKAP13, AKT1, ALG13, ALG9, AMOT, AMZ2, ANKRD17, ANKRD36, ANKRD42, ANXA8, AP3B1, APC, APOE, ARAP1, ARFGEF1, ARGLU1, ARHGAP10, ARHGAP23, ARHGAP24, ARHGAP35, ARHGEF1, ARHGEF10, ARHGEF10L, ARHGEF17, ARID1A, ARID2, ARID4A, ARID4B, ARIH1, ARMC2, ARMC9, ASAP2, ASCC1, ASXL1, ASXL2, ASXL3, ATF7IP, ATG2A, ATG4B, ATG4C, ATM, ATN1, ATP11A, ATP9B, ATXN7L1, AURKB, AXIN1, AZIN1, BAZ1B, BAZ2A, BCL11A, BCL9L, BCLAF1, BCORL1, BEND5, BHMT, BMAL1, BOD1L1, BTRC, C12orf75, C19orf44, C19orf73, C4A, C6orf62, CABIN1, CACNA1A, CACNB1, CADM1, CALM2, CAMKMT, CAP2, CAPRIN1, CASD1, CAST, CBX7, CCAR1, CCDC174, CCDC82, CCDC85C, CCDC88A, CCNL1, CCNL2, CCNYL1, CD3E, CDC42BPA, CDK19, CDK5RAP3, CDKAL1, CDYL, CELF3, CENPF, CENPI, CEP112, CEP120, CEP128, CEP152, CEP162, CEP350, CEP68, CGA, CGB5, CHD2, CHD4, CHD8, CHFR, CHMP4B, CHST12, CHTF18, CHTOP, CIRSR, CIT, CLCN4, CLIP1, CLUH, CMTR1, CNOT1, CNOT2, CNOT3, CNOT4, COL16A1, COL23A1, COL27A1, COL4A2, COL5A3, COL6A1, COL6A2, COL6A3, COL7A1, COLEC10, COMMD5, CPEB2, CPNE8, CPT2, CRAMP1, CREM, CRYZL1, CSDE1, CSNK1A1, CSNK2A2, CTDSPL2, CUBN, CUL3, CUX1, CYP2B6, CYP2R1, DBNL, DCAF15, DCHS2, DCP1A, DCUN1D1, DDI2, DDX11, DDX49, DDX5, DDX6, DENND1A, DENND3, DHDDS, DHRS13, DHRS7B, DLG5, DNAJC15, DNMT1, DNMT3A, DOCK4, DOCK5, DOP1B, DOT1L, DPF3, DRG1, DSC3, DST, DYNC1H1, DYNC2I1, DZIP1L, DZIP3, EEF2K, EFHC1, EFS, EGLN2, EIF1, EIF2S2, EIF3A, EIF3B, EIF3C, EIF3G, EIF4E2, EIF4G2, EIF5, EMSY, ENOX1, ENOX2, ENY2, EP400, EPC1, EPHA7, EPHB4, EPN2, ERCC6, ESPL1, EVC2, EWSR1, FAHD2B, FAM117A, FAM193A, FAM193B, FAM219B, FAM43B, FAM76A, FAM86B2, FASTKD1, FBLIM1, FBXL20, FER, FFAR2, FLNA, FLNC, FLVCR1, FMR1, FNBP4, FOXJ3, FOXP2, FRMD4A, FTH1, FTO, FXR1, GAPT, GARRE1, GAS2, GAS7, GCN1, GFPT2, GNAO1, GNAZ, GOLGA3, GOLGA8B, GOLGB1, GOLM1, GOLT1A, GPATCH1, GPBP1, GPR26, GRAMD1A, GRIA4, GRK6, GSDMB, GSTT2B, GTPBP2, GTSE1, HACE1, HAPSTR1, HBA2, HBB, HDGFL2, HECTD1, HERC1, HERC2, HERC4, HLX, HMG20B, HMMR, HNRNPA2B1, HNRNPH1, HNRNPLL, HNRNPM, HNRNPR, HNRNPUL1, HOXC6, HOXD8, HRH2, HSP90B1, HSPA1A, HSPA6, HSPBAP1, HSPG2, IAH1, ICE1, IFFO1, IFT54, IFTAP, IGF2R, IKBKB, IL3RA, IL4R, ILRUN, INPP5B, INTS4, IQGAP3, IRF3, IRX3, ITGA1, ITGAL, ITPR2, JAK2, JMY, JUP, KAT6B, KATNAL2, KATNIP, KCMF1, KDM2B, KDM3B, KDM4C, KDM7A, KIAA0513, KIDINS220, KIF16B, KIF1B, KIF1C, KIF2A, KIF5A, KIF5C, KIFC3, KIN, KLF12, KLF3, KLHL21, KMT2D, KMT2E, KMT5A, KRT8, KRT81, KTN1, LCOR, LCORL, LCP2, LENG8, LEP, LETM1, LHFPL3, LIN54, LMO2, LRP1, LRP10, LRP3, LRRC37A, LRRC8E, LRRD1, LTBP1, LYPD3, MACF1, MAGI2, MAMDC4, MAN2A1, MAP1B, MAP3K2, MAP4K4, MAP7D3, MAPDA, MAPK12, MAPK8IP3, MAPKAP1, MAPRE3, MARK1, MATR3, MBD5, MBTD1, MCTP1, MDC1, ME2, MED13, MEF2C, MEGF8, MEIS1, MEMO1, MKI67, MKRN1, MLLT10, MLLT3, MLPH, MLXIP, MMP23B, MPP3, MPRIP, MRC2, MSANTD2, MSANTD5, MSI1, MSI2, MSL1, MSS51, MTURN, MXRA8, MYH10, MYH9, MYO10, MYO18A, MYO1E, MYO1G, MYO5B, MYO9B, MYSM1, MYZAP, NACA, NADK, NADSYN1, NAGPA, NAV1, NBPF12, NBPF14, NBPF15, NBPF19, NBPF26, NCKAP1L, NCOR1, NCS1, NDE1, NDEL1, NDP, NDRG2, NDST1, NDUFS7, NEK1, NEK10, NFASC, NFAT5, NFIB, NIBAN1, NINL, NIPBL, NLRP3, NNMT, NOP2, NOS1, NOTCH3, NPC1, NPEPPS, NPIPA9, NPM1, NR2C1, NR2C2, NR2E3, NRBP2, NSD2, NSMAF, NTM, NUCLEOLIN, NUMA1, OAZ2, OLFM1, ORM2, OSBPL10, OSBPL1A, OSBPL5, OTUD7B, P2RY8, PABPC1, PABPC1L, PAH, PARD3B, PARP8, PCBP2, PCBP3, PCCA, PCDH17, PCDHGA1, PCF11, PCNX2, PDZRN3, PECAM1, PGP, PHC1, PHF12, PHF21A, PHF3, PHIP, PHLDB3, PHRF1, PIAS2, PIMREG, PKN3, PKNOX2, PLEC, PLEK, PLEKHA5, PLEKHG2, PLEKHG5, PLEKHH2, PLEKHH3, PLEKHM1, PLEKHM2, PLEKHO2, PLGLB2, PLXNA4, PLXNB2, PMEPA1, PNN, POGZ, POMGNT1, PPP1CC, PPP1R12C, PPP1R13B, PPP1R13L, PPP1R15A, PPP1R16A, PPP1R21, PPP2R5E, PPP3CB, PRB3, PRDM10, PRDM2, PRIM2, PRKRIP1, PROX1, PRP4K, PRPF3, PRPF40A, PRPF6, PRRC2A, PRRC2C, PRRG1, PRSS54, PSMB7, PTBP2, PTEN, PTK2, PTP4A2, PTPN2, PTPRF, PTPRG, PTPRJ, PUM1, QKI, QTMAN, RAB37, RAB6A, RABGEF1, RAD52, RANBP9, RAPGEF1, RASA4, RBM39, RBM4B, RBMS3, RBMX, RCOR3, RDH13, RECQL5, RERE, REV3L, REXO1, RGCC, RGPD8, RGS18, RIC1, RIGI, RNASET2, RNF213, RNF216, RNF220, RNF38, RPL13A, RPP38, RPS6KA2, RPS6KB1, RPS6KC1, RRAGC, RRBP1, RSRP1, RTCB, RTEL1, RXRA, SATB2, SBF1, SCGB2B2, SCLT1, SCMH1, SDAD1, SDCCAG8, SEC23IP, SEC63, SECISBP2, SEMA3A, SEMA4C, SERBP1, SETD5, SF3B2, SFI1, SFRP2, SFXN5, SGSM2, SH3BP2, SH3BP5, SH3D19, SH3KBP1, SH3PXD2A, SHTN1, SIPA1L3, SIRT6, SLC22A5, SLC24A1, SLC26A6, SLC38A7, SLC44A2, SLC4A1, SLC9D1, SLTM, SMAP1, SMARCA4, SMARCC2, SMARCE1, SMC1A, SMG1, SMG6, SMG7, SMURF1, SNRNP48, SNUPN, SPECC1, SPEN, SPG7, SPICE1, SPOCK1, SPTAN1, SPTBN1, SRCAP, SREK1, SRF, SRGAP1, SRRM2, SRSF10, SRSF5, SSBP2, SSR1, STIP1, STK39, STRBP, STRIP2, STX8, SUCLG2, SULT1A3, SUPT6H, SVEP1, SVIL, SYCE2, SYNCRIP, SYNE1, SYT11, TAF15, TANC1, TANC2, TAOK1, TARDBP, TATDN2, TBATA, TBC1D12, TBC1D5, TBC1D8, TBC1D9, TBC1D9B, TBCD, TBL1X, TBPL1, TCFL5, TCOF1, TENM3, TENT4B, TGFBR3, THBS1, THRAP3, TIAL1, TICRR, TJP1, TM9SF4, TMEM175, TMEM181, TMEM185A, TMEM243, TNFRSF10D, TNKS, TNRC18, TNRC6A, TNRC6B, TNS1, TNXB, TOM1L2, TPM2, TPM3, TPTEP2-CSNK1E, TRA2A, TRA2B, TRAF2, TRAF3, TRAFD1, TRIM29, TRIM45, TRIM52, TRIM58, TRIM74, TRIOBP, TRIP10, TRIP12, TRRAP, TSC22D2, TSGA10, TSLIG3A, TSNAX, TSPYL2, TTC28, TTF1, TTLL5, TTR, TUBGCP3, TXLNB, TXLNG, UBAP2L, UBB, UBC, UBE2D2, UBE2D3, UBE2E2, UBE2H, UBE2L3, UBE2N, UBLCP1, UBN2, UBR4, UHRF1, ULK1, UNKL, USF1, USP25, USP32, USP34, USP49, USP7, UTRN, VAV3, VIRMA, VPS13A, VPS13D, WAC, WASF2, WDR33, WWC1, XAGE2, XAGE3, XPO6, XRN2, YBX3, YEATS2, YLPM1, YTHDC1, YTHDF2, ZBTB18, ZBTB41, ZC3H14, ZCCHC14, ZCCHC2, ZCCHC7, ZDHHC6, ZFAND3, ZFAT, ZFY, ZFYVE28, ZIM3, ZMYM2, ZNF251, ZNF280C, ZNF300, ZNF577, ZNF608, ZNF706, ZNF707, ZNF780B, ZNF790, ZNF829, ZNG1B, ZXDC
Column: JCMM-28-e70268-s001.xlsx-DDX21peak_anno-Unnamed_14

Genes (790): AAK1, ABCB8, ABHD16A, ABI2, ACACA, ACIN1, ACSM2A, ACSS2, ACTN4, ACVR1, ADCY3, ADGRE2, AFAP1L1, AGBL5, AGRN, AHNAK, AHRR, AKAP13, AKT1, ALG13, ALG9, AMOT, AMZ2, ANKRD17, ANKRD36, ANKRD42, ANXA8, AP3B1, APC, APOE, ARAP1, ARFGEF1, ARGLU1, ARHGAP10, ARHGAP23, ARHGAP24, ARHGAP35, ARHGEF1, ARHGEF10, ARHGEF10L, ARHGEF17, ARID1A, ARID2, ARID4A, ARID4B, ARIH1, ARMC2, ARMC9, ASAP2, ASCC1, ASXL1, ASXL2, ASXL3, ATF7IP, ATG2A, ATG4B, ATG4C, ATM, ATN1, ATP11A, ATP9B, ATXN7L1, AURKB, AXIN1, AZIN1, BAZ1B, BAZ2A, BCL11A, BCL9L, BCLAF1, BCORL1, BEND5, BHMT, BMAL1, BOD1L1, BTRC, C12orf75, C19orf44, C19orf73, C4A, C6orf62, CABIN1, CACNA1A, CACNB1, CADM1, CALM2, CAMKMT, CAP2, CAPRIN1, CASD1, CAST, CBX7, CCAR1, CCDC174, CCDC82, CCDC85C, CCDC88A, CCNL1, CCNL2, CCNYL1, CD3E, CDC42BPA, CDK19, CDK5RAP3, CDKAL1, CDYL, CELF3, CENPF, CENPI, CEP112, CEP120, CEP128, CEP152, CEP162, CEP350, CEP68, CGA, CGB5, CHD2, CHD4, CHD8, CHFR, CHMP4B, CHST12, CHTF18, CHTOP, CIRSR, CIT, CLCN4, CLIP1, CLUH, CMTR1, CNOT1, CNOT2, CNOT3, CNOT4, COL16A1, COL23A1, COL27A1, COL4A2, COL5A3, COL6A1, COL6A2, COL6A3, COL7A1, COLEC10, COMMD5, CPEB2, CPNE8, CPT2, CRAMP1, CREM, CRYZL1, CSDE1, CSNK1A1, CSNK2A2, CTDSPL2, CUBN, CUL3, CUX1, CYP2B6, CYP2R1, DBNL, DCAF15, DCHS2, DCP1A, DCUN1D1, DDI2, DDX11, DDX49, DDX5, DDX6, DENND1A, DENND3, DHDDS, DHRS13, DHRS7B, DLG5, DNAJC15, DNMT1, DNMT3A, DOCK4, DOCK5, DOP1B, DOT1L, DPF3, DRG1, DSC3, DST, DYNC1H1, DYNC2I1, DZIP1L, DZIP3, EEF2K, EFHC1, EFS, EGLN2, EIF1, EIF2S2, EIF3A, EIF3B, EIF3C, EIF3G, EIF4E2, EIF4G2, EIF5, EMSY, ENOX1, ENOX2, ENY2, EP400, EPC1, EPHA7, EPHB4, EPN2, ERCC6, ESPL1, EVC2, EWSR1, FAHD2B, FAM117A, FAM193A, FAM193B, FAM219B, FAM43B, FAM76A, FAM86B2, FASTKD1, FBLIM1, FBXL20, FER, FFAR2, FLNA, FLNC, FLVCR1, FMR1, FNBP4, FOXJ3, FOXP2, FRMD4A, FTH1, FTO, FXR1, GAPT, GARRE1, GAS2, GAS7, GCN1, GFPT2, GNAO1, GNAZ, GOLGA3, GOLGA8B, GOLGB1, GOLM1, GOLT1A, GPATCH1, GPBP1, GPR26, GRAMD1A, GRIA4, GRK6, GSDMB, GSTT2B, GTPBP2, GTSE1, HACE1, HAPSTR1, HBA2, HBB, HDGFL2, HECTD1, HERC1, HERC2, HERC4, HLX, HMG20B, HMMR, HNRNPA2B1, HNRNPH1, HNRNPLL, HNRNPM, HNRNPR, HNRNPUL1, HOXC6, HOXD8, HRH2, HSP90B1, HSPA1A, HSPA6, HSPBAP1, HSPG2, IAH1, ICE1, IFFO1, IFT54, IFTAP, IGF2R, IKBKB, IL3RA, IL4R, ILRUN, INPP5B, INTS4, IQGAP3, IRF3, IRX3, ITGA1, ITGAL, ITPR2, JAK2, JMY, JUP, KAT6B, KATNAL2, KATNIP, KCMF1, KDM2B, KDM3B, KDM4C, KDM7A, KIAA0513, KIDINS220, KIF16B, KIF1B, KIF1C, KIF2A, KIF5A, KIF5C, KIFC3, KIN, KLF12, KLF3, KLHL21, KMT2D, KMT2E, KMT5A, KRT8, KRT81, KTN1, LCOR, LCORL, LCP2, LENG8, LEP, LETM1, LHFPL3, LIN54, LMO2, LOC124903061, LOC124903450, LRP1, LRP10, LRP3, LRRC37A, LRRC8E, LRRD1, LTBP1, LYPD3, MACF1, MAGI2, MAMDC4, MAN2A1, MAP1B, MAP3K2, MAP4K4, MAP7D3, MAPDA, MAPK12, MAPK8IP3, MAPKAP1, MAPRE3, MARK1, MATR3, MBD5, MBTD1, MCTP1, MDC1, ME2, MED13, MEF2C, MEGF8, MEIS1, MEMO1, MKI67, MKRN1, MLLT10, MLLT3, MLPH, MLXIP, MMP23B, MPP3, MPRIP, MRC2, MSANTD2, MSANTD5, MSI1, MSI2, MSL1, MSS51, MTURN, MXRA8, MYH10, MYH9, MYO10, MYO18A, MYO1E, MYO1G, MYO5B, MYO9B, MYSM1, MYZAP, NACA, NADK, NADSYN1, NAGPA, NAV1, NBPF12, NBPF14, NBPF15, NBPF19, NBPF26, NCKAP1L, NCOR1, NCS1, NDE1, NDEL1, NDP, NDRG2, NDST1, NDUFS7, NEK1, NEK10, NFASC, NFAT5, NFIB, NIBAN1, NINL, NIPBL, NLRP3, NNMT, NOP2, NOS1, NOTCH3, NPC1, NPEPPS, NPIPA9, NPIPB3, NPM1, NR2C1, NR2C2, NR2E3, NRBP2, NSD2, NSMAF, NTM, NUCLEOLIN, NUMA1, OAZ2, OLFM1, ORM2, OSBPL10, OSBPL1A, OSBPL5, OTUD7B, P2RY8, PABPC1, PABPC1L, PAH, PARD3B, PARP8, PCBP2, PCBP3, PCCA, PCDH17, PCDHGA1, PCF11, PCNX2, PDZRN3, PECAM1, PGP, PHC1, PHF12, PHF21A, PHF3, PHIP, PHLDB3, PHRF1, PIAS2, PIMREG, PKN3, PKNOX2, PLEC, PLEK, PLEKHA5, PLEKHG2, PLEKHG5, PLEKHH2, PLEKHH3, PLEKHM1, PLEKHM2, PLEKHO2, PLGLB2, PLXNA4, PLXNB2, PMEPA1, PNN, POGZ, POMGNT1, PPP1CC, PPP1R12C, PPP1R13B, PPP1R13L, PPP1R15A, PPP1R16A, PPP1R21, PPP2R5E, PPP3CB, PRB3, PRDM10, PRDM2, PRIM2, PRKRIP1, PROX1, PRP4K, PRPF3, PRPF40A, PRPF6, PRRC2A, PRRC2C, PRRG1, PRSS54, PSMB7, PTBP2, PTEN, PTK2, PTP4A2, PTPN2, PTPRF, PTPRG, PTPRJ, PUM1, QKI, QTMAN, RAB37, RAB6A, RABGEF1, RAD52, RANBP9, RAPGEF1, RASA4, RBM39, RBM4B, RBMS3, RBMX, RCOR3, RDH13, RECQL5, RERE, REV3L, REXO1, RGCC, RGPD8, RGS18, RIC1, RIGI, RNASET2, RNF213, RNF216, RNF220, RNF38, RPL13A, RPP38, RPS6KA2, RPS6KB1, RPS6KC1, RRAGC, RRBP1, RSRP1, RTCB, RTEL1, RXRA, SATB2, SBF1, SCGB2B2, SCLT1, SCMH1, SCPPPQ1, SDAD1, SDCCAG8, SEC23IP, SEC63, SECISBP2, SEMA3A, SEMA4C, SERBP1, SETD5, SF3B2, SFI1, SFRP2, SFXN5, SGSM2, SH3BP2, SH3BP5, SH3D19, SH3KBP1, SH3PXD2A, SHTN1, SIPA1L3, SIRT6, SLC22A5, SLC24A1, SLC26A6, SLC38A7, SLC44A2, SLC4A1, SLC9D1, SLTM, SMAP1, SMARCA4, SMARCC2, SMARCE1, SMC1A, SMG1, SMG6, SMG7, SMURF1, SNRNP48, SNUPN, SPECC1, SPEN, SPG7, SPICE1, SPOCK1, SPTAN1, SPTBN1, SRCAP, SREK1, SRF, SRGAP1, SRRM2, SRSF10, SRSF5, SSBP2, SSR1, STIP1, STK39, STRBP, STRIP2, STX8, SUCLG2, SULT1A3, SUPT6H, SVEP1, SVIL, SYCE2, SYNCRIP, SYNE1, SYT11, TAF15, TANC1, TANC2, TAOK1, TARDBP, TATDN2, TBATA, TBC1D12, TBC1D5, TBC1D8, TBC1D9, TBC1D9B, TBCD, TBL1X, TBPL1, TCFL5, TCOF1, TENM3, TENT4B, TGFBR3, THBS1, THRAP3, TIAL1, TICRR, TJP1, TM9SF4, TMEM175, TMEM181, TMEM185A, TMEM243, TNFRSF10D, TNKS, TNRC18, TNRC6A, TNRC6B, TNS1, TNXB, TOM1L2, TPM2, TPM3, TPTEP2-CSNK1E, TRA2A, TRA2B, TRAF2, TRAF3, TRAFD1, TRIM29, TRIM45, TRIM52, TRIM58, TRIM74, TRIOBP, TRIP10, TRIP12, TRRAP, TSC22D2, TSGA10, TSLIG3A, TSNAX, TSPYL2, TTC28, TTF1, TTLL5, TTR, TUBGCP3, TXLNB, TXLNG, UBAP2L, UBB, UBC, UBE2D2, UBE2D3, UBE2E2, UBE2H, UBE2L3, UBE2N, UBLCP1, UBN2, UBR4, UHRF1, ULK1, UNKL, USF1, USP25, USP32, USP34, USP49, USP7, UTRN, VAV3, VIRMA, VPS13A, VPS13D, WAC, WASF2, WDR33, WWC1, XAGE2, XAGE3, XPO6, XRN2, YBX3, YEATS2, YLPM1, YTHDC1, YTHDF2, ZBTB18, ZBTB41, ZC3H14, ZCCHC14, ZCCHC2, ZCCHC7, ZDHHC6, ZFAND3, ZFAT, ZFY, ZFYVE28, ZIM3, ZMYM2, ZNF251, ZNF280C, ZNF300, ZNF577, ZNF608, ZNF706, ZNF707, ZNF780B, ZNF790, ZNF829, ZNG1B, ZXDC
Column: JCMM-28-e70268-s001.xlsx-DDX21peak_anno-Unnamed_15

Paper: PMC11652106
